Source: Rummagene, which extracts columns of genes from supplementary tables. Genes are given as human symbols even where the study used another organism, and not in the table's order.

Genes (6): SLC1A1, SLC1A2, SLC1A3, SLC1A6, SLC1A7, SLC7A11
Column: v1.xml-Table_1-Protein_name_human; v1.xml-Table_1-Protein_name_rodent; v1.xml-Table_1-Gene

Paper: PMC8605998
